Source: Rummagene, which extracts columns of genes from supplementary tables. Genes are given as human symbols even where the study used another organism, and not in the table's order.

Genes (12): ANXA7 CMPK1 CRLF3 CROT GCLM KRT8 LYRM7 M6PR MAP4K5 PAPOLA TFRC TPM4
Column: 125_2025_Article_6558.nxml-Table_1-Gene

Genes (6): ANXA7 CMPK1 CRLF3 IRGQ MAVS TPM4
Column: 125_2025_Article_6558.nxml-Table_2-Gene

Genes (158): ABCB7 ACSL4 ACSS2 AFAP1L2 AGO2 AHCYL1 ANXA7 AP3M1 ARAP1 ARHGEF1 ASPN ATP11A BAG4 BANF1 BCAR1 BPNT1 CALB2 CALU CAT CCDC149 CD151 CD59 CDK4 CFL2 CIAO1 CIRBP CMPK1 COL17A1 CPN2 CPSF7 CRLF3 CROT CSTF3 CYRIA CYRIB DAP3 DCAF13 DDX21 DDX3Y DDX50 DGKA DNAJC3 DUT DYM EIF3I ENDOD1 EPS15L1 ERAL1 FANCI FBXO4 FHL1 FLNC GCLM GLRX GNB2 GPLD1 GPN1 GRIP1 H1-5 HCCS HMOX2 HNRNPUL2 HOOK2 HSPA4L IKBKB IL16 ILK INSL5 IRGQ JAG1 KPNA2 KRT8 LAS1L LBR LRCH3 LRP1 LRPAP1 LRRC47 LRWD1 LYRM7 LZTS2 M6PR MAOA MAP3K11 MAP4K4 MAP4K5 MAVS MCCC2 MET MRPL27 MYD88 NCAPD2 NDRG3 NOC4L NXF1 OBSL1 ORC6 PAIP1 PAPOLA PDCD6 PDIA4 PEAK1 PEX11B PGM1 PI4K2A PLS3 PPP1R13L PRKG1 PRR15 PSMA4 PTPMT1 PTPN1 PTPRF PURA RAB21 RAB7A RBM26 RELCH RETSAT RFC3 RFC5 RPS6KA1 RRP9 S100A8 SAFB2 SAMD9 SCAMP3 SEC24A SERPINB5 SKIC2 SLC25A1 SNCA SNTB1 SPTLC2 SRRM1 SRSF6 SRSF9 SSBP1 STAT2 STXBP3 SYNE2 TAF15 TBCE TCOF1 TFRC TLE3 TOR1AIP2 TPD52 TPM4 TYSND1 UBE4B USP43 USP47 UTP18 WDFY1 WDR1 WDR36 ZRANB2
Column: 125_2025_6558_MOESM2_ESM.xlsx-Supplementary_Table_S4-Unnamed_1

Genes (65): ACSL4 AFAP1L2 ANXA7 ARAP1 BANF1 CALU CAT CD59 CDK4 CFL2 CIAO1 CIRBP CMPK1 COL17A1 CRLF3 CROT DDX21 DDX3Y DNAJC3 EPS15L1 FBXO4 FHL1 GCLM GLRX HMOX2 HSPA4L IKBKB IRGQ JAG1 KRT8 LBR LYRM7 M6PR MAP4K5 MAVS MCCC2 MET MRPL27 NDRG3 OBSL1 ORC6 PAIP1 PAPOLA PDCD6 PDIA4 PGM1 PLS3 PSMA4 PTPMT1 PTPN1 RAB7A RPS6KA1 RRP9 SAFB2 SERPINB5 SNCA SPTLC2 TCOF1 TFRC TOR1AIP2 TPD52 TPM4 USP43 UTP18 WDR1
Column: 125_2025_6558_MOESM2_ESM.xlsx-Supplementary_Tabel_S5-ESM_Table_S5

Paper: PMC12686106
